Source: Rummagene, which extracts columns of genes from supplementary tables. Genes are given as human symbols even where the study used another organism, and not in the table's order.

Genes (2456): A1CF, AACS, AAGAB, AAMP, AATF, ABCB10, ABCB6, ABCB8, ABCC3, ABCF3, ABCG1, ABHD12B, ABHD13, ABHD14A, ABHD14B, ABHD15, ABHD16B, ABI2, ABL1, ABLIM1, ABO, ABR, ABTB1, ACACA, ACAD9, ACADVL, ACAP1, ACAT2, ACBD4, ACE, ACKR2, ACKR3, ACLY, ACO1, ACOT8, ACOX2, ACSL1, ACSS1, ACTA1, ACTC1, ACTL7B, ACTR8, ACVR2B, ADA, ADAM11, ADAM12, ADAM18, ADAM23, ADAM33, ADAM8, ADAMTS12, ADAMTS13, ADAMTS14, ADAMTS16, ADAMTS5, ADAMTSL2, ADAP2, ADARB1, ADARB2, ADCY1, ADCY2, ADCY5, ADCYAP1R1, ADGRA1, ADGRA2, ADGRD1, ADISSP, ADORA2A, ADORA2B, ADPRHL1, ADRA1D, ADRA2A, AEBP1, AFAP1L2, AFDN, AFMID, AGAP1, AGAP3, AGPAT3, AGPAT4, AGT, AGXT, AGXT2, AHCY, AHSG, AIF1L, AIFM2, AIRE, AK1, AK8, AKAP1, AKAP10, AKAP12, AKAP7, AKNA, AKR1B1, ALAD, ALDH3A1, ALDH3A2, ALKBH5, ALOX12B, ALOX15, ALOX15B, ALOX5, ALOXE3, ALS2CL, AMBP, AMER2, ANAPC5, ANGPT4, ANGPTL2, ANK1, ANKDD1A, ANKH, ANKMY1, ANKRD10, ANKRD13A, ANKRD13B, ANKRD16, ANKRD2, ANKRD28, ANKRD40, ANKRD6, ANKRD60, ANKRD63, ANO1, ANO9, ANXA6, AOAH, AOC1, AOC2, AOPEP, AP2A2, AP2B1, AP3M2, APBA1, APBA2, APBB1IP, APCDD1L, APEH, APP, ARFGAP1, ARFGEF2, ARFGEF3, ARFRP1, ARHGAP21, ARHGAP22, ARHGAP23, ARHGAP27, ARHGAP44, ARHGDIA, ARHGEF15, ARHGEF26, ARHGEF7, ARID3C, ARIH2, ARK2C, ARL4C, ARL4D, ARL6IP5, ARL8A, ARMC7, ARMC9, ARRB2, ARSG, ASB1, ASB10, ASB13, ASB16, ASB18, ASCC2, ASGR1, ASGR2, ASIC2, ASIC3, ASIC4, ASPHD2, ASPSCR1, ASS1, ASZ1, ATG4B, ATG9B, ATIC, ATP11A, ATP13A3, ATP2A3, ATP2B2, ATP4B, ATP5F1E, ATP5MC3, ATP5PO, ATP6V0A1, ATP6V1F, ATP8A2, ATP8B1, ATP9B, ATPAF2, ATPSCKMT, ATR, ATXN7L3, AUH, AVP, AXIN2, B3GALT5, B3GLCT, B3GNT4, B3GNT7, B4GALT5, B9D1, BACH2, BAG4, BAHCC1, BAHD1, BAIAP2, BAMBI, BARHL1, BCAS1, BCAS3, BCAS4, BCCIP, BCL2L1, BCL6B, BCR, BDH1, BECN1, BET1L, BFSP1, BHLHA9, BHLHE23, BICDL1, BIN1, BIN3, BIRC5, BLOC1S2, BLTP2, BMF, BMP7, BMPER, BNC2, BNIP3, BOC, BOK, BPI, BPIFA1, BPIFB2, BPIFB4, BPNT1, BPTF, BRCA2, BRD3, BRD9, BROX, BRSK2, BTBD16, BTBD17, C10orf71, C12orf43, C17orf58, C17orf67, C1QL1, C1QTNF1, C20orf96, C2orf72, C2orf80, C3orf18, C6orf118, C7orf57, C9orf152, C9orf78, CAB39L, CABIN1, CABLES2, CACFD1, CACNA1D, CACNA1G, CACNA1S, CACNA2D2, CACNB1, CACNB2, CACNG1, CACNG4, CACNG5, CALD1, CAMK1D, CAMK2B, CAMK2G, CAMKK1, CAMTA2, CANT1, CAPN10, CAPN9, CARD14, CARS1, CARS2, CASC3, CASKIN2, CASP8, CASS4, CATSPERE, CAVIN1, CBLN4, CBX2, CBX4, CBX8, CCBE1, CCDC125, CCDC127, CCDC137, CCDC25, CCDC3, CCDC40, CCDC68, CCDC69, CCDC80, CCL20, CCL5, CCM2, CCM2L, CCN2, CCNA1, CCNB1, CCND1, CCNJL, CCNY, CCR10, CCR6, CCR7, CCSAP, CCT5, CCT8L2, CD151, CD200, CD300C, CD300LB, CD40, CD47, CD68, CD79B, CD81, CD93, CDC25B, CDC37L1, CDC45, CDCA2, CDCA7, CDCP1, CDH22, CDH23, CDH4, CDHR4, CDHR5, CDK12, CDK3, CDK5, CDK5R1, CDK5RAP3, CDK8, CDK9, CDKN2A, CDKN3, CDR2L, CDRT4, CDS2, CDX2, CEBPB, CEL, CELSR3, CEND1, CENPH, CEP112, CEP131, CEP15, CEP162, CEP43, CEP72, CEP78, CERCAM, CFAP157, CFAP221, CFAP46, CFAP52, CFAP61, CFAP65, CFAP73, CH25H, CHAT, CHCHD6, CHD3, CHD6, CHID1, CHMP4B, CHMP6, CHRNA2, CHRNA4, CHRNB1, CHRND, CHRNE, CHRNG, CHST13, CHST14, CHST15, CHST3, CIAO2A, CIMAP1A, CIT, CIZ1, CLASP1, CLCN1, CLCN2, CLCN3, CLDN1, CLDN14, CLDN23, CLEC2L, CLN6, CLPTM1L, CLUH, CMBL, CMKLR2, CNDP2, CNIH4, CNNM2, CNP, CNPPD1, CNTN4, CNTNAP1, COASY, COG3, COL13A1, COL15A1, COL17A1, COL18A1, COL1A1, COL27A1, COL4A2, COL4A4, COL5A1, COL6A3, COL6A5, COL8A1, COMMD6, COMTD1, COPG1, COPS3, COPS7B, COPZ2, COQ4, COQ5, CORO2B, CORO6, COX10, COX17, COX4I2, COX6A1, CPAP, CPD, CPLANE1, CPN1, CPNE1, CPO, CPSF4L, CPXM2, CRACR2B, CRAT, CRB1, CRB2, CREB3, CREB5, CRLS1, CROCC2, CRYBA2, CRYL1, CSF3, CSMD1, CSNK1D, CSPG5, CSRNP1, CSRP1, CST3, CSTA, CSTF1, CSTL1, CTBP2, CTC1, CTDNEP1, CTDP1, CTDSP1, CTIF, CTNNBL1, CTNND2, CTNS, CTSA, CTSB, CTSD, CTSL, CTSZ, CTTN, CUBN, CUL4A, CUX2, CXCL12, CXXC1, CYB561, CYB561D2, CYB5A, CYB5D2, CYBC1, CYFIP2, CYGB, CYP24A1, CYP26C1, CYP27A1, CYP4V2, CYP8B1, CYTH1, D2HGDH, DAB2IP, DACT1, DAG1, DAPK1, DAPK2, DBF4B, DBH, DBNL, DCAKD, DCLK1, DCUN1D2, DCXR, DDHD2, DDT, DDX31, DDX42, DDX5, DDX51, DDX54, DDX55, DDX56, DEFB123, DENND11, DENND1A, DENND1B, DENND2A, DEPP1, DERL3, DES, DGCR2, DGKD, DHCR7, DHRS11, DHRS13, DHRS7B, DHTKD1, DHX29, DHX30, DHX32, DHX33, DHX37, DHX58, DHX8, DIDO1, DIP2C, DIPK1C, DIS3L2, DISP1, DKK1, DLEC1, DLEU7, DLG1, DLG4, DLL1, DLL4, DLX1, DLX4, DMRT2, DMRT3, DMTN, DNA2, DNAAF19, DNAH1, DNAH10, DNAH17, DNAH2, DNAH9, DNAI2, DNAJB2, DNAJB6, DNAJC12, DNAJC13, DNAJC15, DNAJC5, DNAJC7, DNM1, DNMBP, DNTTIP1, DOC2B, DOCK1, DOCK5, DOCK9, DOK2, DOLK, DOLPP1, DOP1B, DPCD, DPP6, DPPA5, DPY19L2, DPYSL2, DPYSL4, DRC11, DRC11L, DRC3, DRC8, DRD4, DRG2, DRGX, DTX1, DTYMK, DUSP15, DUSP4, DUSP5, DUSP7, DUSP8, DVL3, DYNC2I1, DYRK1A, DZANK1, DZIP1, EBF2, EBF3, EBF4, ECEL1, ECHDC3, ECHS1, EDN3, EDNRB, EDRF1, EEF1A2, EEF1AKMT1, EEFSEC, EEPD1, EFCAB8, EFCC1, EFNB2, EFTUD2, EGFLAM, EGLN1, EGR3, EIF2A, EIF4A1, EIF4E2, EIF4EBP1, EIF4G1, ELAC2, ELF1, ELF3, ELMO1, ELP1, ELP3, ELP5, EMC3, EMILIN3, ENDOV, ENG, ENGASE, ENO3, ENOX1, ENPP6, ENPP7, ENTPD6, ENTPD7, ENTREP1, EP400, EPB41L4B, EPHA1, EPHA4, EPHB1, EPHB3, EPHB6, EPHX2, EPN2, EPN3, EPS8L2, EPX, ERAL1, ERFE, ERG, ERGIC1, ERGIC3, ERMARD, ERMP1, ERO1A, ERO1B, ERP29, ESPNL, ESRRG, ESS2, ESYT2, ETS2, ETV4, ETV5, EVPL, EXOC3, EXOC6, EXOC7, EXOG, EXOSC2, EYA2, F10, FAAP100, FADD, FAM107A, FAM110A, FAM117A, FAM131B, FAM149A, FAM163B, FAM167A, FAM171A1, FAM171A2, FAM184A, FAM187A, FAM217B, FAM219A, FAM221B, FAM222A, FAM237A, FAM3B, FAM3D, FAM43A, FAM53B, FAM78A, FAM89A, FAN1, FANCD2, FANCG, FANK1, FARP1, FARP2, FAS, FASN, FASTK, FASTKD3, FASTKD4, FAT1, FAT2, FAXDC2, FBF1, FBH1, FBLL1, FBP2, FBXL15, FBXO10, FBXO21, FBXO36, FBXO39, FBXO4, FBXW8, FCN1, FCN2, FDXR, FGD5, FGF10, FGF11, FGF3, FGF4, FGF8, FILIP1, FKBP10, FLCN, FLII, FLNC, FLOT2, FLT1, FLT3, FMN1, FMNL1, FN1, FN3K, FN3KRP, FNDC1, FOXA2, FOXB2, FOXJ1, FOXL2, FOXN1, FOXO3, FOXS1, FPGS, FRMD1, FRMD3, FRMD4A, FRMPD1, FRY, FSCN2, FSCN3, FST, FSTL1, FTSJ3, FUBP3, FUCA2, FUOM, FYCO1, FZD2, FZD7, FZD8, G6PC1, G6PC3, GAA, GABARAP, GABRB3, GAD1, GAD2, GALK1, GALNT10, GALNT11, GALNT15, GALNT2, GALNT9, GALR1, GALR2, GALT, GARNL3, GAS1, GAS2L1, GAS6, GAS7, GAST, GATA2, GATA3, GATA4, GATA5, GATD1, GCA, GCC1, GCGR, GCK, GCN1, GCNT1, GCNT7, GDAP1L1, GDI2, GET1, GFAP, GFRA1, GFRA2, GGA3, GGACT, GGT5, GGT6, GGT7, GH1, GHDC, GHRHR, GHRL, GHSR, GID4, GID8, GIMAP2, GIMAP8, GIT1, GJA3, GJB2, GJB6, GJD3, GLB1, GLI2, GLI3, GLP2R, GLT1D1, GLTPD2, GLYCTK, GM2A, GMEB2, GMPPA, GNAI2, GNAS, GNAZ, GNB4, GNB5, GOLGA1, GOLGA7B, GP1BA, GP1BB, GP5, GPBAR1, GPC1, GPD1L, GPR107, GPR137B, GPR142, GPR156, GPR176, GPR179, GPR26, GPR31, GPR37L1, GPR39, GPRC5C, GPS1, GPX1, GPX3, GRB7, GRIN2C, GRIP2, GRK1, GRK5, GRM2, GRN, GRTP1, GSDME, GSN, GSR, GSTK1, GSX1, GTF2H5, GTF3A, GTF3C6, GUCY2D, GZF1, H1-10, HACD3, HAND1, HAP1, HASPIN, HAUS2, HCK, HDAC11, HDAC4, HDAC5, HDC, HDLBP, HECTD4, HEG1, HELZ, HES6, HES7, HEXIM2, HGS, HHEX, HHIPL2, HIC1, HIC2, HID1, HILPDA, HJURP, HLCS, HLF, HLTF, HLX, HM13, HMCES, HMCN2, HMX3, HNF1A, HNF1B, HNF4A, HOXA1, HOXA10, HOXA3, HOXA4, HOXA5, HOXA7, HOXB1, HOXB3, HOXB4, HOXB5, HOXB6, HOXB7, HOXB8, HOXB9, HOXD3, HOXD8, HPS1, HPS4, HPSE2, HR, HRAS, HRCT1, HRH1, HS3ST3A1, HS3ST3B1, HSF5, HSPA12A, HSPA12B, HUS1, HVCN1, HYAL1, HYAL2, HYAL3, HYPK, IARS2, ICAM2, ID1, IDO2, IFIH1, IFIT5, IFITM10, IFITM3, IFITM5, IFT122, IFT52, IFT54, IFT88, IGDCC3, IGDCC4, IGF1R, IGF2BP2, IGF2R, IGFBP1, IGFBP2, IGFBP3, IGFBP5, IGFBPL1, IGSF10, IGSF11, IHH, IKBKB, IL10RB, IL17RC, IL20RA, IL2RA, IL5RA, ILKAP, INA, INCA1, ING5, INHBB, INKA1, INPP5A, INPP5D, INPP5J, INPP5K, INS, INSIG1, INSM1, IPO9, IQCH, IQSEC1, IQUB, IRAK1BP1, IRF2BP2, IRF5, IRF7, IRS1, IRX1, IRX2, IRX4, ITGA11, ITGA2B, ITGA3, ITGA8, ITGA9, ITGAE, ITGB2, ITGB4, ITGB5, ITGBL1, ITIH2, ITIH4, ITIH5, ITM2C, ITPKA, ITPKB, ITPR1, IYD, JAKMIP3, JCAD, JKAMP, JMJD6, JUP, KANK1, KANSL1, KAT14, KAT2A, KAT6A, KAT7, KATNAL1, KBTBD11, KBTBD12, KBTBD13, KCNH2, KCNH5, KCNH6, KCNMA1, KCNQ1, KCNQ2, KCNS1, KCP, KCTD2, KCTD9, KDM2B, KDM5B, KDM6B, KDM7A, KDSR, KEL, KIAA0586, KIAA1143, KIAA1549, KIAA1755, KIF11, KIF13B, KIF14, KIF15, KIF18B, KIF19, KIF21B, KIF25, KIF26B, KIF5C, KIZ, KLF14, KLF6, KLF9, KLHL11, KLHL18, KLHL30, KLRG2, KMT2C, KNDC1, KPNA2, KRT12, KRT14, KRT15, KRT20, KRT23, KRT27, KRT32, KRT35, KRT39, KRT40, KRTAP3-1, KSR1, KY, L3HYPDH, LAD1, LAMA5, LAMC3, LAMP1, LAMP5, LANCL2, LARP1, LASP1, LATS2, LBP, LBR, LCN1, LCN2, LCP1, LCP2, LGALS3BP, LGI3, LHFPL4, LHX1, LHX2, LHX5, LHX6, LIG3, LIMD1, LIMD2, LIN28B, LIPA, LLGL1, LLGL2, LMBR1, LMCD1, LMO7, LMTK1, LMX1B, LNX2, LOXL2, LOXL4, LPCAT1, LPL, LPO, LRFN5, LRIT1, LRP2, LRRC2, LRRC3, LRRC43, LRRC45, LRRC46, LRRC56, LRRC59, LRRC75A, LRRC8A, LRRK1, LRRN1, LRRN4, LRSAM1, LSG1, LSM11, LSM14B, LSP1, LTF, LTN1, LTO1, LYPD1, LYZL4, LZTS1, LZTS2, LZTS3, MAB21L1, MACROH2A2, MAFB, MAFG, MAP1A, MAP2K3, MAP2K5, MAP3K14, MAP3K4, MAP3K5, MAP3K8, MAP6D1, MAP7, MAPK7, MAPKAP1, MAPKBP1, MAPT, MARCHF10, MARCHF11, MARCHF7, MARCKS, MARK1, MARVELD2, MASP1, MAST4, MASTL, MAT1A, MATN4, MBNL1, MBNL2, MCF2L, MCF2L2, MCRIP1, ME2, MECOM, MED11, MED12L, MED24, MEDAG, MEGF11, MEIS2, MELTF, MEST, METRNL, METTL23, MFAP1, MFAP3L, MFAP4, MFHAS1, MFSD11, MFSD6L, MGAT5, MGAT5B, MGLL, MGMT, MIA3, MICU2, MIEF2, MIEN1, MIF, MIF4GD, MILR1, MINK1, MIPEP, MISO1, MKRN3, MKS1, MKX, MLLT6, MLNR, MLPH, MLX, MMP11, MMP9, MN1, MOB2, MOB3B, MOB4, MOGAT1, MORN3, MOXD1, MPO, MPP2, MPP3, MPRIP, MRM3, MROH2A, MROH2B, MRPL10, MRPL12, MRPL36, MRPS23, MRPS24, MRPS6, MSANTD3-TMEFF1, MSI1, MSI2, MSMB, MST1, MST1R, MSX2, MTARC2, MTCL2, MTG2, MTHFD1L, MTIF3, MTMR12, MTMR6, MTUS2, MVB12B, MX1, MX2, MYADML2, MYBBP1A, MYCBPAP, MYH13, MYH3, MYL9, MYLK2, MYO10, MYO15A, MYO16, MYO18B, MYO19, MYO1C, MYO1D, MYO1G, MYO7B, MYOCD, MYOF, MYORG, NAA20, NAA80, NACAD, NADSYN1, NAGLU, NAGS, NAIF1, NALCN, NAP1L4, NAPB, NARF, NAT9, NATD1, NAV1, NAXD, NBEAL2, NCAPG2, NCBP2, NCBP2AS2, NCOA3, NCOR1, NCOR2, NDEL1, NDUFA10, NDUFAF8, NDUFB4, NDUFS6, NEFL, NEIL2, NEK3, NEK6, NELFCD, NET1, NEU2, NEU4, NEURL1, NEURL1B, NEURL2, NF1, NFATC1, NFATC2, NFE2L1, NFE2L3, NFIB, NGEF, NHERF1, NIBAN2, NID1, NID2, NIM1K, NKAIN4, NKD2, NKIRAS2, NKX2-3, NKX2-4, NKX2-5, NKX2-6, NLE1, NLK, NLN, NLRP6, NME1, NME9, NMT1, NMUR1, NOD1, NOG, NOL11, NOL4L, NOL6, NOP56, NOS1, NOS2, NOS3, NOTUM, NOX3, NPBWR2, NPC1L1, NPEPL1, NPEPPS, NPLOC4, NPM2, NPPC, NPR3, NPSR1, NR1D1, NR4A2, NR4A3, NR5A1, NR5A2, NRG1, NRP1, NRP2, NRSN2, NSMCE4A, NSUN2, NT5C3B, NT5DC1, NT5DC2, NT5M, NTMT1, NTN1, NTNG2, NTSR1, NUB1, NUDCD3, NUDT16, NUFIP2, NUP133, NUP188, NUP210, NUP214, NUP58, NUP85, NUP88, NXN, NXNL2, NXPH3, OAS2, OBSL1, OCA2, ODAD2, ODF2, OGDH, OGFOD3, OGFR, OIT3, OLFM1, OLFM4, OLFML2A, OLIG1, ONECUT1, OPRL1, OPRM1, OSBP2, OSBPL10, OSBPL2, OSBPL3, OSBPL5, OSER1, OSM, OSMR, OTOP2, OTOP3, OTOS, OTULINL, OVCA2, OVOL2, OXLD1, OXT, OXTR, P2RX1, P2RX2, P3H2, P3H4, PALD1, PALM2AKAP2, PANK2, PAOX, PAPPA, PARD6B, PARP1, PARP12, PARP3, PASK, PATZ1, PAX1, PAX2, PAX5, PCBP3, PCBP4, PCCA, PCDH8, PCGF2, PCID2, PCMTD2, PCNX2, PCSK6, PCYT2, PDCD1, PDCD6, PDCL, PDE10A, PDE6D, PDE9A, PDK2, PDLIM1, PDSS2, PDX1, PDXK, PEBP4, PECAM1, PECR, PELO, PER2, PEX12, PFAS, PFKFB3, PFKFB4, PFKL, PFKP, PFN1, PGAM2, PGAP3, PGAP4, PGBD5, PGGHG, PGS1, PHACTR2, PHACTR3, PHETA1, PHF10, PHF20, PHF24, PHRF1, PHYHD1, PHYHIP, PIBF1, PIDD1, PIF1, PIGL, PIGO, PIGS, PIGT, PIK3CB, PIK3R1, PIK3R5, PIK3R6, PIKFYVE, PIMREG, PIP4K2A, PIP4K2B, PIRT, PISD, PITPNA, PITPNM2, PITPNM3, PITRM1, PIWIL2, PKIB, PKIG, PKN3, PKNOX1, PKP1, PKP3, PLA2G3, PLA2G4B, PLA2G4E, PLA2R1, PLAGL1, PLAGL2, PLAT, PLAU, PLCB2, PLCD1, PLCD3, PLCG1, PLCL2, PLCXD3, PLD2, PLD6, PLEKHA1, PLEKHA2, PLEKHA8, PLEKHG1, PLEKHH3, PLEKHM1, PLG, PLIN2, PLPP4, PLPP7, PLS1, PLXDC1, PLXNA1, PLXNA4, PLXNB1, PLXND1, PMEPA1, PMP22, PMS1, PNLIPRP2, PNN, PNPO, PNRC1, POC1A, PODXL2, POFUT1, POFUT2, POLD2, POLG2, POLL, POLM, POLR2H, POMGNT2, POMT1, PPIF, PPM1F, PPP1R12B, PPP1R27, PPP1R3B, PPP1R3D, PPP3CC, PPY, PRAME, PRDM15, PREX1, PRICKLE2, PRKAB1, PRKAG2, PRKAG3, PRKAR1A, PRKCA, PRKCD, PRKN, PRLHR, PRLR, PROSER1, PROSER2, PRPF6, PRPF8, PRPSAP1, PRR15L, PRR18, PRR33, PRRC2B, PRRT1B, PRRT3, PRRT4, PRRX2, PRSS56, PSAP, PSD, PSD3, PSEN2, PSMA3, PSMA7, PSMC6, PSMD14, PSMD2, PSMD3, PSME3, PSMF1, PSTK, PTCHD3, PTDSS2, PTER, PTGER2, PTGIS, PTGR3, PTH1R, PTK2B, PTK6, PTPA, PTPN1, PTPN7, PTPRA, PTPRE, PTPRN2, PTTG1IP, PTX3, PUM3, PURG, PXN, PYCR1, PYROXD2, PYY, QRICH2, RAB11FIP4, RAB17, RAB22A, RAB34, RAB36, RAB37, RAB3GAP2, RAB40B, RAB7A, RABEP1, RAD17, RAI1, RALA, RALGAPA2, RALGPS1, RAMP1, RAMP3, RAN, RANBP1, RANGRF, RAP1GAP2, RAPGEF1, RAPGEFL1, RARA, RARRES2, RASA3, RASAL1, RASD1, RASGEF1A, RASL10A, RASL11A, RASSF1, RAX, RBBP8NL, RBBP9, RBCK1, RBFOX3, RBM12, RBM15B, RBM19, RBM33, RBM39, RBPMS, RBPMS2, RCAN1, RECQL5, REM1, REPIN1, RFC3, RFLNA, RFNG, RFTN1, RFX6, RFXAP, RGS10, RGS13, RGS19, RGS2, RGS9, RHBDD3, RHBDF2, RHBDL3, RHOA, RHOBTB1, RHOBTB2, RIC8A, RILPL1, RIMBP2, RIMOC1, RIMS1, RIPK4, RIPOR3, RNASEH2B, RND2, RNF10, RNF112, RNF123, RNF157, RNF17, RNF20, RNF227, RNF32, RNH1, RNPEP, ROPN1L, ROR2, RPA1, RPAIN, RPF2, RPH3A, RPH3AL, RPL26, RPL35, RPLP2, RPS21, RPS6KA2, RPTOR, RRAGD, RRBP1, RRP12, RRP15, RRP1B, RRP9, RSPH14, RSPO3, RSPO4, RTN1, RTN4IP1, RTN4R, RTTN, RUBCN, RUNDC3A, RUNX1, RUVBL1, RWDD4, RXRA, SACK1C, SACK1G, SACM1L, SACS, SAG, SALL3, SAMD10, SAMD4A, SAMSN1, SAP18, SAP30BP, SARDH, SARM1, SART3, SASH1, SATB2, SBNO1, SCAP, SCARA3, SCARA5, SCARF1, SCARF2, SCART1, SCLY, SCML4, SCN4A, SCN5A, SCPEP1, SCRN1, SCRT2, SCTR, SDC4, SDCBP2, SEBOX, SEC14L1, SEC22C, SEC61A1, SEC61A2, SEMA3B, SEMA3F, SEMA3G, SEMA4D, SEMA5A, SEPTIN4, SEPTIN9, SERAC1, SERINC4, SERP2, SERPINB7, SERPIND1, SERPINE2, SERPINF1, SERPINF2, SETD1B, SETD2, SETX, SEZ6, SEZ6L, SFMBT2, SFSWAP, SFT2D1, SFTPA1, SFXN2, SFXN4, SGCA, SGCG, SGK1, SGK2, SGPL1, SGSM1, SGSM2, SH2D3C, SH3BP4, SH3GLB2, SH3PXD2A, SHANK2, SHC3, SHH, SHISA2, SHISA4, SHISA6, SHMT1, SHOX2, SIDT1, SIGIRR, SIGLEC15, SIGMAR1, SIM1, SIM2, SIPA1L2, SIRT7, SIT1, SIX1, SKA3, SKIDA1, SKOR1, SLC11A1, SLC12A7, SLC13A2, SLC13A4, SLC15A1, SLC15A4, SLC16A11, SLC16A13, SLC16A14, SLC16A3, SLC17A5, SLC17A9, SLC18A1, SLC18A2, SLC18A3, SLC19A1, SLC20A2, SLC22A3, SLC24A3, SLC25A1, SLC25A11, SLC25A15, SLC25A22, SLC25A25, SLC25A35, SLC25A38, SLC25A39, SLC26A11, SLC29A3, SLC2A12, SLC2A4RG, SLC2A6, SLC2A8, SLC30A10, SLC32A1, SLC35B1, SLC35B4, SLC35D3, SLC35E4, SLC36A1, SLC37A1, SLC37A3, SLC38A10, SLC38A12, SLC39A11, SLC40A1, SLC43A2, SLC47A1, SLC47A2, SLC49A4, SLC4A1, SLC4A11, SLC4A2, SLC52A3, SLC5A1, SLC5A10, SLC5A3, SLC6A1, SLC6A18, SLC6A19, SLC6A3, SLC6A4, SLC7A1, SLC7A4, SLC8B1, SLC9A3, SLC9A9, SLC9D1, SLCO2A1, SLCO4A1, SLF2, SLIT1, SLIT3, SLITRK1, SLITRK3, SLITRK5, SLX9, SMAD3, SMAD6, SMAD9, SMAP1, SMARCA2, SMARCB1, SMCR8, SMG6, SMIM5, SMO, SMOC2, SMPD4, SMTNL2, SMYD4, SNAP91, SND1, SNED1, SNORC, SNPH, SNX14, SNX18, SNX25, SNX9, SOBP, SORBS1, SORBS3, SOS2, SOX18, SOX21, SOX30, SP110, SP5, SPACA9, SPARC, SPATA3, SPATS2L, SPECC1, SPEF1, SPHKAP, SPMAP1, SPMIP1, SPMIP4, SPNS3, SPO11, SPOCK2, SPOCK3, SPOP, SPPL2A, SPPL2C, SPRY2, SPTAN1, SRC, SRCIN1, SREBF1, SRMS, SRP68, SRPRB, SRRM4, SRSF6, SS18L1, SS18L2, SSBP1, SSH1, ST6GALNAC1, ST6GALNAC2, ST8SIA3, ST8SIA5, STAB1, STAC2, STARD13, STAT5B, STK11IP, STK24, STK25, STK32C, STKLD1, STOML2, STOX2, STRA8, STRADA, STX16, STX2, STXBP1, STXBP5, SULF2, SUN3, SUN5, SUPT4H1, SUPT6H, SURF1, SURF2, SURF4, SURF6, SUSD2, SUSD4, SVIL, SYK, SYNDIG1, SYNGR2, SYNJ1, SYNJ2, SYT2, SYT8, SYTL3, TACC2, TAF1A, TAF3, TAF4, TALDO1, TANC1, TANC2, TASOR2, TBC1D16, TBCD, TBKBP1, TBX18, TBX2, TBX21, TBX3, TBX4, TBX5, TBXT, TCAF1, TCEA2, TCERG1L, TCF15, TCF7L2, TEKT1, TEKT3, TENM3, TENT5A, TEPSIN, TERT, TEX14, TEX2, TEX36, TFAP2C, TFCP2L1, TFDP1, TFF3, TFIP11, TGFB2, TGM2, TGM5, TH, THAP4, THAP7, THBS2, THG1L, THRA, THRB, THSD4, TIAM1, TIAM2, TIMP2, TIPARP, TK1, TKT, TLCD1, TLCD2, TLCD3A, TLE1, TLE3, TLL2, TLN1, TM4SF20, TM4SF4, TM4SF5, TM9SF4, TMBIM1, TMC2, TMC6, TMC8, TMEM101, TMEM106A, TMEM107, TMEM11, TMEM120B, TMEM132B, TMEM132C, TMEM132E, TMEM139, TMEM181, TMEM185B, TMEM198, TMEM235, TMEM255B, TMEM267, TMEM39A, TMEM43, TMEM50B, TMEM62, TMEM63A, TMEM88, TMEM8B, TMEM9, TMEM92, TMEM94, TMIE, TMOD1, TMOD2, TMOD3, TMPPE, TMPRSS2, TMPRSS3, TMUB1, TMUB2, TNC, TNFAIP1, TNFAIP6, TNFRSF11A, TNFRSF13B, TNFRSF19, TNFRSF6B, TNFSF10, TNFSF12, TNFSF13, TNIK, TNIP1, TNK1, TNK2, TNKS, TNKS2, TNNC2, TNNI1, TNNI2, TNNT2, TNNT3, TNRC6C, TNS3, TNS4, TOLLIP, TOM1L2, TOMM70, TOP3A, TOP3B, TOPAZ1, TOR1A, TP53BP1, TP53BP2, TP53I13, TP53INP2, TP53RK, TP53TG5, TPBG, TPCN1, TPD52L2, TPM1, TPPP, TPRA1, TPX2, TRA2B, TRAF4, TRAK1, TRANK1, TRAPPC11, TRAPPC6B, TRARG1, TRIB3, TRIL, TRIM25, TRIM32, TRIM67, TRIM8, TRIML2, TRIO, TRIP12, TRIP13, TRMT2A, TRPM2, TRPM5, TRPM6, TRPV2, TRPV3, TRPV4, TRPV5, TSC22D1, TSEN54, TSHZ1, TSPAN10, TSPAN14, TSPAN33, TSPAN4, TSPEAR, TSPOAP1, TSPYL1, TSPYL4, TSSC4, TSSK1B, TSSK2, TTBK2, TTC16, TTC21B, TTC3, TTF1, TTLL4, TTYH2, TUBB1, TUBG1, TUBGCP2, TUBGCP3, TULP4, TWF2, TWIST2, TWNK, TXNL1, TXNRD2, TYRO3, UBA7, UBALD2, UBAP1L, UBASH3A, UBE2E1, UBE2G2, UBE2O, UBE2QL1, UBE2T, UBE3B, UBE3C, UBN2, UBOX5, UBTF, UCK1, UCN3, UGCG, UHRF2, ULBP1, ULK1, ULK2, UMODL1, UNC119, UNC13D, UNC45B, UNC93A, UNG, UNK, UPF3A, UPP1, UQCC5, URB1, URGCP, USH2A, USP12, USP20, USP22, USP36, USP40, USP43, USP6NL, UTP6, VAPB, VAT1, VAV2, VAX1, VCPKMT, VEZF1, VGLL3, VILL, VIPR1, VIPR2, VMO1, VOPP1, VPS18, VPS26C, VPS36, VPS37B, VPS53, VSIR, VSTM4, VSX1, VTI1A, VWA2, VWA5B2, VWA8, WBP2, WDFY1, WDFY2, WDR11, WDR37, WDR38, WDR4, WDR45B, WDR5, WDR6, WDR81, WDR82, WDR86, WDR91, WFIKKN2, WIPI1, WNK4, WNT10A, WNT3, WNT6, WNT9B, WRN, WSCD1, WSCD2, WWC1, WWC2, XKR6, XPC, XPNPEP1, XPO4, XYLT2, YBX2, YPEL1, YPEL2, YTHDF1, ZACN, ZAR1L, ZBP1, ZBTB18, ZBTB20, ZBTB34, ZBTB38, ZBTB4, ZBTB46, ZBTB47, ZC3H12D, ZC3HAV1, ZC3HAV1L, ZDHHC20, ZDHHC23, ZDHHC3, ZDHHC8, ZFAND5, ZFP64, ZKSCAN7, ZMIZ1, ZMIZ2, ZMYM2, ZMYND11, ZMYND15, ZNF140, ZNF18, ZNF217, ZNF232, ZNF280B, ZNF282, ZNF335, ZNF366, ZNF385C, ZNF438, ZNF467, ZNF503, ZNF511, ZNF512B, ZNF516, ZNF618, ZNF619, ZNF622, ZNF624, ZNF662, ZNF70, ZNF703, ZNF750, ZNF777, ZNF831, ZNF862, ZNHIT3, ZNRF3, ZSWIM2, ZSWIM7, ZYX, ZZEF1
Column: Table4.XLS-Table_S4-Gene_name
Caption: Click here for additional data file

Genes (297): AACS, ABCD3, ABHD14A, ABHD3, ABTB1, ACAA2, ACAP3, ACTG2, ADAM33, ADCY6, ADPGK, AIDA, AIFM2, ALKBH7, ALKBH8, ALS2CL, AMOT, AMZ2, ANGPT2, ANGPTL4, ANTXR1, AP3S2, APEH, ARHGEF17, B3GALT6, B3GAT3, B4GALT5, BCAS4, BLOC1S4, BMP2K, BRCA2, BROX, C19orf53, C1orf21, C8orf33, CAD, CALCOCO1, CCDC88A, CDC14A, CDKN2D, CEP135, CHD3, CHERP, CHST15, CKS1B, CLDN9, COA7, COG3, COQ5, COX16, COX7A2, CPQ, CREB3, CRYZ, CSF2RB, CSF3R, CTCF, CTSO, CYB561D2, CYBC1, DCUN1D1, DECR2, DEF6, DELE1, DHRS4, DIAPH2, DNA2, DNAAF5, DNAJB14, DOCK11, DYNLL1, DYRK1A, EDC4, ELAC2, EMB, EMILIN1, ENTPD6, EP400, EPC1, EPHA1, ESCO1, ETHE1, EXOC6B, EZH2, FAM110B, FAM131C, FAM151B, FBLN1, FGD5, FLT1, FRMD8, G0S2, GALNT11, GCAT, GGACT, GLIS2, GNAI3, GPC1, GPKOW, GPX4, GTF2H5, GTF2I, GUF1, HBEGF, HDLBP, HINFP, HIPK2, HNRNPAB, HRH1, HSPA8, HSPH1, HYOU1, IGFBP6, INO80D, JAKMIP1, KANSL2, KAT6A, KATNAL1, KCNK5, KIF15, KIFC3, KLHL14, KRT14, LCP1, LDLRAP1, LIPA, LIPG, LRP3, LRRC42, LTN1, LUC7L, LYSET, LYSMD3, MAP4K3, MBD2, MED1, MED11, MERTK, MFN2, MIB1, MISO1, MMP11, MMUT, MOSPD3, MRPL10, MRPL17, MRPS26, MSL3, MT-ND1, MTHFD1L, MTX2, MXD1, MYLK, NDUFS5, NEURL1, NFATC1, NLE1, NOL4L, NR2F6, NRG1, NUFIP2, NUP50, ORC5, OSER1, OXR1, P3H3, PACSIN1, PCDH1, PCDHAC2, PFKFB3, PHF20, PICK1, PKD2, PKDCC, PLXDC1, POGZ, POMGNT1, PPP6R2, PRDX4, PRDX5, PRKAR1B, PRPS1, PRXL2B, PSMC6, PSMD14, PSMD2, PSME3, PSTK, PTN, PTX3, QKI, RAB11FIP4, RAB28, RAB40B, RABEP1, RAD17, RAN, RAP1GAP, RCSD1, RELT, RFX5, RGCC, RGL1, RIMS1, RIPK4, RNF169, RORC, RPF2, RRP36, RUVBL1, SAC3D1, SACK1B, SAP30BP, SASS6, SAT1, SEPTIN11, SERAC1, SETD4, SGK1, SH3BGR, SH3GLB1, SIGIRR, SIL1, SLC18A2, SLC25A29, SLC35E2B, SLC39A1, SLC5A1, SLC5A10, SLC7A7, SLC9A9, SNAP91, SOS2, SPRY2, SS18L2, SSX2IP, SYNE3, SYNGR1, TAF4, TANC2, TAPT1, TBCD, TBX2, TBX21, TIMM17B, TM2D3, TMEM129, TMEM131, TMEM185A, TMEM219, TMEM62, TMEM8B, TNC, TNFRSF19, TNIP2, TNPO1, TOMM70, TOP2A, TP53I13, TP53INP2, TPM2, TRA2A, TRAPPC11, TSC22D3, TSHZ1, TSPAN12, TSPAN9, TSR2, TSTD1, TTBK2, TXNRD1, TYW3, UBASH3B, UBXN6, UCHL1, UNC45A, UROD, USP43, UVRAG, VAV2, VPS51, WARS1, WASHC5, WBP2, WDR74, WNT11, WRAP73, ZC3H6, ZEB2, ZFR, ZNF133, ZNF213, ZNF260, ZNF282, ZNF283, ZNF461, ZNF516
Column: Table11.XLS-Table_S11-Methylation_Gene_Information
Caption: Click here for additional data file

Paper: PMC8990837
